Paper: PMC13651910
Source: Rummagene, which extracts columns of genes from supplementary tables. Genes are given as human symbols even where the study used another organism, and not in the table's order.

Column: AOS-104-e832-s001.docx-0-Genotype
Genes (8): CDHR1 CHM EYS PRPF8 RHOD RPGR SNRNP200 USH2A
